Paper: PMC6546744 (part 5 of 11)
Gene lists read by software from the paper's tables and supplementary files (Rummagene). Names were converted to human gene symbols, whatever the organism studied; row order is not kept.

Column: 41467_2019_10307_MOESM8_ESM.xlsx-D425D1_indel-version_2_4
Caption: BET-bromodomain containing genes, rescue genes, or their associated pathways (Supplementary Data Files 6 and **7**)  Supplementary Data 7
Genes (147): NVL, IQCF5, SQSTM1, TNRC18, CLPP, SNTG2, EIF4E1B, MYOM1, QTGAL, CACNA1D, ADAM11, SPTBN4, JAK3, MUC2, VWC2, DEPDC5, NUFIP2, ATXN3, SYNRG, PHRF1, ARHGEF19, TULP2, YY1, RAB6A, EPS8L1, SACM1L, DHX40, ZDHHC13, ZNF487, PCGF3, ALG9, ARSG, SLC30A5, STC1, SOS1, DISP3, GPRC5C, DLAT, NOX5, CLEC18B, KCTD15, ENAH, HLCS, NUP85, GRIN3B, ZNF275, PLEKHG5, AHSA1, CAPN15, B4GALNT4, DMTN, QRICH2, FPGS, STIM1, RAB40B, COL9A1, ARHGAP24, ANGEL2, KIF3C, NCOA2, KCNT1, FERMT2, TSHZ2, RYR1, CDC27, SPEG, MCF2L2, KAZN, CCT5, GAGE10, SLC17A8, C9orf85, SLC5A1, EYA4, ATRNL1, MEP1B, TANC1, BTF3, TLE3, BCAS3, TRAF7, NME2, FBXL5, WASHC2C, ADGRV1, SLC22A10, FERMT1, SCARB1, FANCD2, ABCC9, KIR3DL1, CATIP, ARHGAP8, TENM2, RUFY3, NCOA4, SIAH3, LDLRAD4, CBX2, TDRKH, RAB3GAP1, C10orf90, CDC34, ABCA7, SLC38A11, LATS2, IMMP2L, SUB1, IPMK, UHMK1, DUOX2, ADAMTS8, EZH1, FOLR3, MMP3, AGMAT, PRPS1, PCM1, SLC39A11, MROH2A, SMG1, MDN1, BEND7, FUT8, DNAH11, PLCXD1, LRP5, PRRC2C, CARD14, ATP13A3, LASP1NB, ENOSF1, TMEM154, CYP19A1, CECR2, UBAP1L, LTN1, NCR3, SLC35F3, ZNF335, GJD3, AARS1, TIPARP, TRERF1, MYO1H, DUSP14, BTAF1

Column: 41467_2019_10307_MOESM8_ESM.xlsx-D425D1_indel-Unnamed_228
Caption: BET-bromodomain containing genes, rescue genes, or their associated pathways (Supplementary Data Files 6 and **7**)  Supplementary Data 7
Genes (130): FBXL5, VWC2, TRAF7, TNRC18, ABCA7, MROH2A, PCGF3, TANC1, LASP1NB, KAZN, SIAH3, CBX2, RAB40B, RUFY3, PLEKHG5, SPEG, SNTG2, BTF3, JAK3, MMP3, LRP5, DUOX2, ARHGEF19, IPMK, KIR3DL1, ZNF275, STC1, TSHZ2, KIF3C, NVL, CAPN15, SLC39A11, SEM1, UBAP1L, ENOSF1, DMTN, LATS2, CLPP, ALG9, IQCF5, TULP2, SQSTM1, RAB6A, STIM1, SLC38A11, FPGS, KCNT1, FUT8, GRIN3B, B4GALNT4, ARHGAP8, EFL1, CCT5, FOLR3, YY1, SLC30A5, NCOA2, LDLRAD4, C10orf90, ARHGAP24, TRERF1, ZNF487, NCR3, SLC35F3, PRPS1, CARD14, ARSG, MDN1, MYO1H, DISP3, BEND7, GAGE10, PLCXD1, CDC27, FANCD2, ATXN3, SUB1, EYA4, PRRC2C, ZDHHC13, GPRC5C, DLAT, GJD3, WASHC2C, ABCC9, HLCS, IMMP2L, FERMT1, PHRF1, SOS1, FERMT2, ENAH, TMEM154, CACNA1D, EIF4E1B, NME1-NME2, SMG1, ADAM11, BCAS3, COL9A1, QRICH2, DEPDC5, SLC5A1, MYOM1, LTN1, ATRNL1, MUC2, SCARB1, MCF2L2, ZNF335, ADAMTS8, SLC22A10, CECR2, SACM1L, ADGRV1, TIPARP, TENM2, CYP19A1, ANGEL2, UHMK1, BTAF1, ATP13A3, RAB3GAP1, PCM1, AGMAT, QTGAL, SLC17A8, AARS1, C9orf85, TDRKH

Column: 41467_2019_10307_MOESM8_ESM.xlsx-D425D1_indel-Unnamed_229
Caption: BET-bromodomain containing genes, rescue genes, or their associated pathways (Supplementary Data Files 6 and **7**)  Supplementary Data 7
Genes (144): ATRNL1, WASHC2C, STC1, KIR3DL1, MMP3, ANGEL2, PCM1, ZNF335, DISP3, SYNRG, TSHZ2, GJD3, FBXL5, DUOX2, UBAP1L, ATP13A3, MCF2L2, RYR1, CACNA1D, SNTG2, ARHGAP24, NUP85, IMMP2L, QTGAL, MEP1B, FUT8, NVL, NME1-NME2, ABCA7, CARD14, NUFIP2, LRP5, SUB1, RUFY3, ARHGAP8, CDC27, UHMK1, VWC2, CAPN15, CECR2, SACM1L, KAZN, TNRC18, KIF3C, B4GALNT4, GPRC5C, PRPS1, FERMT2, KCNT1, NCR3, SOS1, ADGRV1, ENAH, CLPP, DEPDC5, PCGF3, DUSP14, RAB3GAP1, C9orf85, COL9A1, BTAF1, TULP2, NCOA2, PLEKHG5, SMG1, SLC30A5, IPMK, AGMAT, PLCXD1, SLC35F3, DHX40, SIAH3, ZNF275, EZH1, TMEM154, LATS2, LTN1, MYOM1, HLCS, MUC2, DLAT, YY1, ABCC9, ATXN3, TLE3, CLEC18B, BTF3, GRIN3B, ENOSF1, MDN1, EFL1, SLC39A11, PRRC2C, MROH2A, LDLRAD4, CCT5, ARSG, TRAF7, CYP19A1, TRERF1, ALG9, ZDHHC13, ADAMTS8, SLC5A1, SCARB1, IQCF5, BCAS3, DMTN, SEM1, TDRKH, TENM2, SPEG, BEND7, EIF4E1B, SPTBN4, SLC38A11, FANCD2, TIPARP, LASP1NB, ARHGEF19, SLC22A10, FPGS, STIM1, SQSTM1, ZNF487, FOLR3, EPS8L1, FERMT1, JAK3, GAGE10, KCTD15, C10orf90, RAB6A, PHRF1, EYA4, CBX2, RAB40B, NCOA4, TANC1, AARS1, MYO1H, QRICH2, AHSA1, SLC17A8

Column: 41467_2019_10307_MOESM8_ESM.xlsx-D425D1_indel-Unnamed_238
Caption: BET-bromodomain containing genes, rescue genes, or their associated pathways (Supplementary Data Files 6 and **7**)  Supplementary Data 7
Genes (33): CYP19A1, TRAF7, GJC1, SLC17A8, DHX40, LDLRAD4, DMTN, PRPS1, AHSA1, SLC39A11, SEM1, TRERF1, SPEG, SLC5A1, ALG9, DLAT, CBX2, MROH2A, STC1, TENM2, BTF3, NCR3, BEND7, IMMP2L, CARD14, PHRF1, CAPN15, FERMT1, SYNRG, SCARB1, SOS1, FERMT2, RAB6A

Column: 41467_2019_10307_MOESM5_ESM.xlsx-D341andD425-Genes_in_pathway
Caption: Across both lines, the essential genes exploited by BETi were enriched for members of **3**  Supplementary Data 3
Genes (12): ACD, ABCB8, CDC45, ANKRD36, A2M, ABCB4, ABCA5, ABCB6, AFAP1, ABCA1, ABHD3, AMMECR1

Column: 41467_2019_10307_MOESM5_ESM.xlsx-D341andD425-Unnamed_9
Caption: Across both lines, the essential genes exploited by BETi were enriched for members of **3**  Supplementary Data 3
Genes (14): ABCC10, ABCC3, ACAD10, AGFG1, ARIH2, ABCD4, APOBEC3B, ABHD10, DKC1, PVALEF, AADAT, BARD1, CDC6, ACAT2

Column: 41467_2019_10307_MOESM5_ESM.xlsx-D341andD425-Unnamed_10
Caption: Across both lines, the essential genes exploited by BETi were enriched for members of **3**  Supplementary Data 3
Genes (14): ACOT8, ADCY7, AASS, BLM, CDC7, AQP3, AGPAT3, ABHD4, ABCA3, ABHD14A, DNA2, ASF1B, ABCG2, ABCA8

Column: 41467_2019_10307_MOESM5_ESM.xlsx-D341andD425-Unnamed_11
Caption: Across both lines, the essential genes exploited by BETi were enriched for members of **3**  Supplementary Data 3
Genes (15): ADAP1, ABHD12, ASPM, FEN1, ALDH18A1, CDK2, BTG3, ATP5MC3, AKAP13, ACYP1, ACER1, ABCA8, ABCB1, ABCA9, ACAD8

Column: 41467_2019_10307_MOESM5_ESM.xlsx-D341andD425-Unnamed_12
Caption: Across both lines, the essential genes exploited by BETi were enriched for members of **3**  Supplementary Data 3
Genes (15): ALOX15B, H2AX, ABCD2, ABCB4, CDT1, ABCC6, AGFG1, BIRC5, CASP3, ADAMTS1, ABHD14B, ADAM22, ACER2, ATAD2, AMD1

Column: 41467_2019_10307_MOESM5_ESM.xlsx-D341andD425-Unnamed_13
Caption: Across both lines, the essential genes exploited by BETi were enriched for members of **3**  Supplementary Data 3
Genes (15): H2AZ1, ACSBG1, ACHE, ABCB5, CCNE1, ANKH, BAG2, ABCD2, ADAM23, ADCK2, ACADVL, ANP32E, DBF4, PHYKPL, BUB1

Column: 41467_2019_10307_MOESM5_ESM.xlsx-D341andD425-Unnamed_14
Caption: Across both lines, the essential genes exploited by BETi were enriched for members of **3**  Supplementary Data 3
Genes (14): ACTN3, ANP32E, ABHD14B, AKAP9, BUB1B, ADCY6, H2AC4, BMP7, ANTXR1, ABCC4, ADRB2, ACLY, ACP3, CDK1

Column: 41467_2019_10307_MOESM5_ESM.xlsx-D341andD425-Unnamed_15
Caption: Across both lines, the essential genes exploited by BETi were enriched for members of **3**  Supplementary Data 3
Genes (15): ACTR6, AOC2, MCM10, ADO, ABHD16B, H2AC6, BPGM, AMPD3, AEBP1, API5, ABI3, ACSL1, CCNA2, AHI1, CDT1

Column: 41467_2019_10307_MOESM5_ESM.xlsx-D341andD425-Unnamed_16
Caption: Across both lines, the essential genes exploited by BETi were enriched for members of **3**  Supplementary Data 3
Genes (15): CCNB2, ANKMY2, ABTB2, H2AC7, CSPG5, AEN, MCM2, BRCA1, APOC1, AKAP5, ALKBH2, ACP3, ACSL5, AOC3, ACY1

Column: 41467_2019_10307_MOESM5_ESM.xlsx-D341andD425-Unnamed_17
Caption: Across both lines, the essential genes exploited by BETi were enriched for members of **3**  Supplementary Data 3
Genes (15): AGA, ANKRA2, MAPDA, ACSL5, ACTB, AMIGO2, BAG3, CCNE1, BRIP1, MCM3, H2AC8, DCK, ASPM, ACADL, AMMECR1

Column: 41467_2019_10307_MOESM5_ESM.xlsx-D341andD425-Unnamed_18
Caption: Across both lines, the essential genes exploited by BETi were enriched for members of **3**  Supplementary Data 3
Genes (15): CCNE2, AURKA, ANKRD13A, H2AC14, DDX23, ARFGEF1, AGRN, ACHE, ADAMTS12, ANK3, ACTN3, MCM4, ACY1, BTBD3, BUB1B

Column: 41467_2019_10307_MOESM5_ESM.xlsx-D341andD425-Unnamed_19
Caption: Across both lines, the essential genes exploited by BETi were enriched for members of **3**  Supplementary Data 3
Genes (15): H2BC1, ARHGEF12, DDX52, ANKRA2, ACOT11, CD36, ADAMTS4, AHNAK, MCM5, ACTR6, PARPBP, USB1, AURKB, ADD3, ANKZF1

Column: 41467_2019_10307_MOESM5_ESM.xlsx-D341andD425-Unnamed_20
Caption: Across both lines, the essential genes exploited by BETi were enriched for members of **3**  Supplementary Data 3
Genes (15): ACY1, CCSAP, URI1, MCM6, H2BC3, AKIRIN1, DHFR, ASCL2, AVPR1A, AP3M2, ACOT6, AGRN, ADAMTS6, AP1B1, CDC20

Column: 41467_2019_10307_MOESM5_ESM.xlsx-D341andD425-Unnamed_21
Caption: Across both lines, the essential genes exploited by BETi were enriched for members of **3**  Supplementary Data 3
Genes (13): C3orf62, ACOXL, ARGLU1, MAPDA, MCM7, ATF6, CDC25A, AKT1S1, AP2M1, ADCY6, CALU, AHNAK, AXIN2

Column: 41467_2019_10307_MOESM5_ESM.xlsx-D341andD425-Unnamed_22
Caption: Across both lines, the essential genes exploited by BETi were enriched for members of **3**  Supplementary Data 3
Genes (15): AHNAK2, APLP1, ACRBP, ARID5B, ADAM18, H2BC5, C4A, ADD3, ALDH3A2, DNAJC9, MCM8, ATL2, CASP2, CDC45, B3GAT3

Column: 41467_2019_10307_MOESM5_ESM.xlsx-D341andD425-Unnamed_23
Caption: Across both lines, the essential genes exploited by BETi were enriched for members of **3**  Supplementary Data 3
Genes (14): ACSM1, BCAT1, ALDH3B1, ADAMTS4, ADHFE1, ARG2, E2F1, AKR1C1, CDC6, ARL6IP6, ORC1, ATMIN, CBX3, CBX1

Column: 41467_2019_10307_MOESM5_ESM.xlsx-D341andD425-Unnamed_24
Caption: Across both lines, the essential genes exploited by BETi were enriched for members of **3**  Supplementary Data 3
Genes (14): ADD3, AGPAT4, AKR1C2, CCNF, CDK1, BIRC5, ATP2A3, EZH2, ALDH8A1, ARPP19, ACSM2B, CD24, ASPH, ORC2

Column: 41467_2019_10307_MOESM5_ESM.xlsx-D341andD425-Unnamed_25
Caption: Across both lines, the essential genes exploited by BETi were enriched for members of **3**  Supplementary Data 3
Genes (14): ATP11B, CDC42, ORC3, BCAS3, CDKN3, BUB1, AKR1C3, ACSM3, ATAD2, AK1, ADHFE1, CCT5, FADS3, ALG5

Column: 41467_2019_10307_MOESM5_ESM.xlsx-D341andD425-Unnamed_26
Caption: Across both lines, the essential genes exploited by BETi were enriched for members of **3**  Supplementary Data 3
Genes (15): POLR1G, BARD1, ORC4, ATP2A3, H2BC9, ALDH3A2, ADIPOR2, BCL2L1, ALPK3, FEN1, AKAP7, CENPM, CDK7, ACSS2, BUB1B

Column: 41467_2019_10307_MOESM5_ESM.xlsx-D341andD425-Unnamed_27
Caption: Across both lines, the essential genes exploited by BETi were enriched for members of **3**  Supplementary Data 3
Genes (13): FLAD1, BBX, BCL7C, CCL2, ACTA2, CDKN3, ALDH3B1, AKR1B10, CEP55, ADM2, CDC23, ORC5, AMOTL1

Column: 41467_2019_10307_MOESM5_ESM.xlsx-D341andD425-Unnamed_28
Caption: Across both lines, the essential genes exploited by BETi were enriched for members of **3**  Supplementary Data 3
Genes (15): AMOTL2, ADPRHL1, CDC25A, ORC6, CCL7, BLM, H2BC11, CEP70, ANAPC5, BDNF, BAIAP2, CHEK1, AKR1E2, FOXM1, ACTL6B

Column: 41467_2019_10307_MOESM5_ESM.xlsx-D341andD425-Unnamed_29
Caption: Across both lines, the essential genes exploited by BETi were enriched for members of **3**  Supplementary Data 3
Genes (15): AGMAT, ANGPTL2, BRCA1, CNIH4, BCAM, H2BC12, CCNA2, POLA1, CDC25C, BIVM, H2AX, ALDOC, ACTL9, ANXA1, CKS1B

Column: 41467_2019_10307_MOESM5_ESM.xlsx-D341andD425-Unnamed_30
Caption: Across both lines, the essential genes exploited by BETi were enriched for members of **3**  Supplementary Data 3
Genes (15): BRIP1, BMP7, HMGB2, POLA2, CRYBA1, COTL1, ANO1, AGPAT4, CDC6, H2BC13, ACTRT1, ALG3, BCKDHA, CCNB2, ANXA4

Column: 41467_2019_10307_MOESM5_ESM.xlsx-D341andD425-Unnamed_31
Caption: Across both lines, the essential genes exploited by BETi were enriched for members of **3**  Supplementary Data 3
Genes (14): APLP2, PCLAF, C1GALT1, CTR9, ANTXR1, CDC25C, CPA3, ALKBH8, AK1, POLE, CDCA7, BDH2, H2BC14, ADAM11

Column: 41467_2019_10307_MOESM5_ESM.xlsx-D341andD425-Unnamed_32
Caption: Across both lines, the essential genes exploited by BETi were enriched for members of **3**  Supplementary Data 3
Genes (15): AKAP6, ADAM18, CSE1L, POLE2, CWC15, CDK2, KIF11, BLCAP, KNSTRN, ALOXE3, H2BC15, TCIM, ANXA1, APOL6, CDC6

Column: 41467_2019_10307_MOESM5_ESM.xlsx-D341andD425-Unnamed_33
Caption: Across both lines, the essential genes exploited by BETi were enriched for members of **3**  Supplementary Data 3
Genes (15): AQP3, AKAP7, CYTH3, CDK8, TICRR, H2BC17, CSF2RB, BTBD1, PRIM1, ANXA3, ANGPT1, CASP2, ADAMDEC1, MAD2L1, CDCA3

Column: 41467_2019_10307_MOESM5_ESM.xlsx-D341andD425-Unnamed_34
Caption: Across both lines, the essential genes exploited by BETi were enriched for members of **3**  Supplementary Data 3
Genes (15): DHFR, ARAF, ADAMTS10, CDT1, AKR1B10, PRIM2, KNOP1, CDKN3, BUB1B, ANGPT2, ANXA8L1, MCM2, CASP8AP2, H4C1, DCP1A

Column: 41467_2019_10307_MOESM5_ESM.xlsx-D341andD425-Unnamed_35
Caption: Across both lines, the essential genes exploited by BETi were enriched for members of **3**  Supplementary Data 3
Genes (15): RPA1, DCTN6, AREG, CCND3, FUOM, CENPA, ADAMTSL1, H4C2, APAF1, DLGAP5, ANK2, CDT1, ADISSP, AKR1E2, MCM3

Column: 41467_2019_10307_MOESM5_ESM.xlsx-D341andD425-Unnamed_36
Caption: Across both lines, the essential genes exploited by BETi were enriched for members of **3**  Supplementary Data 3
Genes (15): ADAT3, CENPE, DSCC1, AOX1, CCNE1, CFAP410, CENPK, APP, MCM5, ALDH1L1, H4C3, DEXI, C11orf71, ARFGAP1, RPA2

Column: 41467_2019_10307_MOESM5_ESM.xlsx-D341andD425-Unnamed_37
Caption: Across both lines, the essential genes exploited by BETi were enriched for members of **3**  Supplementary Data 3
Genes (15): CENPH, RPA3, CCNE2, ADCY10, DKC1, ALDOC, R3HDM4, ARHGAP26, MCM6, DTL, LDAH, CENPN, ARAF, APOBEC3B, H4C4

Column: 41467_2019_10307_MOESM5_ESM.xlsx-D341andD425-Unnamed_38
Caption: Across both lines, the essential genes exploited by BETi were enriched for members of **3**  Supplementary Data 3
Genes (15): RPA4, DUT, C1orf198, ARHGAP5, CDC25A, H4C5, CHRDL1, APOOL, ALG3, DNAJB6, AREG, MCM7, CHAF1A, ADORA2A, TMA16

Column: 41467_2019_10307_MOESM5_ESM.xlsx-D341andD425-Unnamed_39
Caption: Across both lines, the essential genes exploited by BETi were enriched for members of **3**  Supplementary Data 3
Genes (14): ADPRS, ARL4C, CHEK1, ARHGAP18, FABP5, CHST2, YAE1, MSH2, CIART, DSP, H4C6, ARG2, CDC6, ALKBH8

Column: 41467_2019_10307_MOESM5_ESM.xlsx-D341andD425-Unnamed_40
Caption: Across both lines, the essential genes exploited by BETi were enriched for members of **3**  Supplementary Data 3
Genes (14): SAPCD2, ART1, ARNT2, CDC7, MYBL2, H4C8, CKS1B, CHTF18, ADRA1B, DYNLL1, ARHGEF9, ALOXE3, CEP15, FEN1

Column: 41467_2019_10307_MOESM5_ESM.xlsx-D341andD425-Unnamed_41
Caption: Across both lines, the essential genes exploited by BETi were enriched for members of **3**  Supplementary Data 3
Genes (14): ADRA1D, ASB15, CARD11, ALPK3, EIF4E, H4C9, ARX, GGH, NASP, ARPC1B, CLCN3, RPP25L, CLCN1, CDCA7

Column: 41467_2019_10307_MOESM5_ESM.xlsx-D341andD425-Unnamed_42
Caption: Across both lines, the essential genes exploited by BETi were enriched for members of **3**  Supplementary Data 3
Genes (14): COL2A1, H4C11, ELP3, CDH10, ASAH1, CLEC3B, YJU2, GINS1, NUP214, ARRB1, ASB7, CC2D2A, AMH, ADRA2A

Column: 41467_2019_10307_MOESM5_ESM.xlsx-D341andD425-Unnamed_43
Caption: Across both lines, the essential genes exploited by BETi were enriched for members of **3**  Supplementary Data 3
Genes (14): CCDC28B, PCNA, ASB9, CDH24, ATG4A, GINS2, COL15A1, ADRA2C, H4C12, COTL1, ASAH1, ANK2, CCND1, ENTREP3

Column: 41467_2019_10307_MOESM5_ESM.xlsx-D341andD425-Unnamed_44
Caption: Across both lines, the essential genes exploited by BETi were enriched for members of **3**  Supplementary Data 3
Genes (14): ANK3, ATP13A4, CRIPT, H4C13, PNP, AGAP2, SINHCAF, COL6A3, CDC20, ASXL2, CDT1, GMNN, CCNT2, ATXN7

Column: 41467_2019_10307_MOESM5_ESM.xlsx-D341andD425-Unnamed_45
Caption: Across both lines, the essential genes exploited by BETi were enriched for members of **3**  Supplementary Data 3
Genes (14): AVPI1, AGER, CEP20, ATP5MC1, CRABP1, ATG2A, CRISPLD1, ANXA3, CENPQ, GZMB, CDC42BPA, H2AC18, CELF4, POLA1

Column: 41467_2019_10307_MOESM5_ESM.xlsx-D341andD425-Unnamed_46
Caption: Across both lines, the essential genes exploited by BETi were enriched for members of **3**  Supplementary Data 3
Genes (12): ATL1, POLD3, CDC42BPB, CHAF1A, CREB1, H2AC19, CXCL16, AOX1, HAT1, CELSR3, FOXK2, ATP6V1G2

Column: 41467_2019_10307_MOESM5_ESM.xlsx-D341andD425-Unnamed_47
Caption: Across both lines, the essential genes exploited by BETi were enriched for members of **3**  Supplementary Data 3
Genes (14): ATXN7L1, BAG3, APOBEC3B, CDX2, CHKB, ATM, H2AC20, CRIP1, CXCR4, HBB, FRS2, CHAF1B, AGTR1, PPIH

Column: 41467_2019_10307_MOESM5_ESM.xlsx-D341andD425-Unnamed_48
Caption: Across both lines, the essential genes exploited by BETi were enriched for members of **3**  Supplementary Data 3
Genes (14): ATP1A1, CXCL6, CIZ1, BCL10, AXL, AK8, APOF, DBN1, PSMC3IP, CENPA, FXR1, CHEK1, HBD, H2BC21

Column: 41467_2019_10307_MOESM5_ESM.xlsx-D341andD425-Unnamed_49
Caption: Across both lines, the essential genes exploited by BETi were enriched for members of **3**  Supplementary Data 3
Genes (13): PTTG1, G3BP1, H4C14, AKAP3, CLSPN, BCL9, APOOL, B3GALT2, ATP2B4, CINP, CORO1A, DEPDC1, PCLAF

Column: 41467_2019_10307_MOESM5_ESM.xlsx-D341andD425-Unnamed_50
Caption: Across both lines, the essential genes exploited by BETi were enriched for members of **3**  Supplementary Data 3
Genes (14): BDH2, RAB27A, GATA2, KIF11, CYP2C19, ALDH1A1, BAK1, CNNM3, ARHGAP18, CITED1, H4C15, DEPDC1B, COTL1, ATP6V0C

Column: 41467_2019_10307_MOESM5_ESM.xlsx-D341andD425-Unnamed_51
Caption: Across both lines, the essential genes exploited by BETi were enriched for members of **3**  Supplementary Data 3
Genes (14): BET1L, COX6A2, COMMD9, KIF15, BBS1, ALDH1A2, GDF15, H2BC26, ARHGAP30, ATXN7, CYP3A4, COL4A4, DFFA, RAD51C

Column: 41467_2019_10307_MOESM5_ESM.xlsx-D341andD425-Unnamed_52
Caption: Across both lines, the essential genes exploited by BETi were enriched for members of **3**  Supplementary Data 3
Genes (14): B4GALT5, CYP7B1, CPB2, KIF18B, BHLHE40, CORO1C, BCHE, CCN2, RFC2, H3-4, ARHGAP8, GNB1, DHFR, ALG1

Column: 41467_2019_10307_MOESM5_ESM.xlsx-D341andD425-Unnamed_53
Caption: Across both lines, the essential genes exploited by BETi were enriched for members of **3**  Supplementary Data 3
Genes (14): KIF2C, DHCR24, COX10, ARHGEF15, CPE, DKK1, BCL2L2, GRPEL1, H4C16, RFC3, BMP1, ALKBH8, BCL3, CCN1

Column: 41467_2019_10307_MOESM5_ESM.xlsx-D341andD425-Unnamed_54
Caption: Across both lines, the essential genes exploited by BETi were enriched for members of **3**  Supplementary Data 3
Genes (14): DMKN, CREBBP, LEPR, CPLX1, DIAPH3, RFC4, BIVM, LIG1, ALLC, ARHGEF9, BCL9L, GSPT1, BMP2K, DCLRE1A

Column: 41467_2019_10307_MOESM5_ESM.xlsx-D341andD425-Unnamed_55
Caption: Across both lines, the essential genes exploited by BETi were enriched for members of **3**  Supplementary Data 3
Genes (14): BPIFA1, NHP2, MAD2L1, ALOX15, BHLHE40, CTBS, RPA1, INTS11, ARMC3, DKK2, BLZF1, DNAJC3, DCLRE1B, GTF3C4

Column: 41467_2019_10307_MOESM5_ESM.xlsx-D341andD425-Unnamed_56
Caption: Across both lines, the essential genes exploited by BETi were enriched for members of **3**  Supplementary Data 3
Genes (14): CATSPERT, CRIP2, HIF1A, DTL, DLGAP1, RRM1, BTG2, ASB15, CXXC1, BRI3, PCNA, DKK3, BPGM, MCM10

Column: 41467_2019_10307_MOESM5_ESM.xlsx-D341andD425-Unnamed_57
Caption: Across both lines, the essential genes exploited by BETi were enriched for members of **3**  Supplementary Data 3
Genes (14): AMIGO2, SLC29A1, DAG1, DTNA, BRSK1, BTG3, MCM2, BTG1, POLA1, DLX3, ASB7, H2BC21, CTBP2, DNAJC3

Column: 41467_2019_10307_MOESM5_ESM.xlsx-D341andD425-Unnamed_58
Caption: Across both lines, the essential genes exploited by BETi were enriched for members of **3**  Supplementary Data 3
Genes (13): TFAM, BTN3A3, HLA-DOA, DNAJC2, DNAJC6, CUL7, ASPRV1, MCM4, AMPD1, WBP1L, DCAF5, POLA2, DTYMK

Column: 41467_2019_10307_MOESM5_ESM.xlsx-D341andD425-Unnamed_59
Caption: Across both lines, the essential genes exploited by BETi were enriched for members of **3**  Supplementary Data 3
Genes (14): CSTPP1, POLD1, PRXL2A, ATCAY, CWC22, ANGPTL7, TK1, DSCC1, HMG20B, DCUN1D3, DUT, MCM5, C11orf24, DUSP9

Column: 41467_2019_10307_MOESM5_ESM.xlsx-D341andD425-Unnamed_60
Caption: Across both lines, the essential genes exploited by BETi were enriched for members of **3**  Supplementary Data 3
Genes (14): PRMT2IP, HMGCR, MCM6, DDX49, ATG4A, DTL, ANK1, E2F7, DCXR, HOATZ, IFTAP, POLD2, DUT, TMEM106C

Column: 41467_2019_10307_MOESM5_ESM.xlsx-D341andD425-Unnamed_61
Caption: Across both lines, the essential genes exploited by BETi were enriched for members of **3**  Supplementary Data 3
Genes (13): TMPO, EDNRA, ATP5MC1, HSD17B11, DUSP10, POLD3, ANKFN1, MELK, DDIT3, DEPTOR, FERRY3, EI24, NRDE2

Column: 41467_2019_10307_MOESM5_ESM.xlsx-D341andD425-Unnamed_62
Caption: Across both lines, the essential genes exploited by BETi were enriched for members of **3**  Supplementary Data 3
Genes (14): EIF4EBP2, DHCR24, R3HDM4, DGLUCY, DDX25, POLD4, ATP6V1G2, ELOVL6, ANKLE1, TOPBP1, L3HYPDH, MINPP1, E2F1, HSPA8

Column: 41467_2019_10307_MOESM5_ESM.xlsx-D341andD425-Unnamed_63
Caption: Across both lines, the essential genes exploited by BETi were enriched for members of **3**  Supplementary Data 3
Genes (14): POLE, ATXN7L1, ANKRD1, EXO1, TPX2, CENPU, DHRSX, DDX27, C19orf33, ELK3, PRMT2IP, ARMH4, IFIT1, E2F2

Column: 41467_2019_10307_MOESM5_ESM.xlsx-D341andD425-Unnamed_64
Caption: Across both lines, the essential genes exploited by BETi were enriched for members of **3**  Supplementary Data 3
Genes (14): C1S, ANKRD13B, E2F7, POLE2, ENAH, BMERB1, IFIT2, TYMS, MSH2, AXL, FABP9, DNAJC1, HAPSTR1, DGKQ

Column: 41467_2019_10307_MOESM5_ESM.xlsx-D341andD425-Unnamed_65
Caption: Across both lines, the essential genes exploited by BETi were enriched for members of **3**  Supplementary Data 3
Genes (13): UMPS, ANKRD33B, DHODH, HDIP1, TMEM256, DNM1L, E2F8, POT1, FADS2, NCAPG, ILF2, BAK1, C3

Column: 41467_2019_10307_MOESM5_ESM.xlsx-D341andD425-Unnamed_66
Caption: Across both lines, the essential genes exploited by BETi were enriched for members of **3**  Supplementary Data 3
Genes (14): NDC80, FARS2, FAM222B, ERCC8, DNMBP, BBS1, PRIM1, UNG, EAF2, JMJD1C, BORCS6, C6orf120, ANKRD34C, DIRAS1

Column: 41467_2019_10307_MOESM5_ESM.xlsx-D341andD425-Unnamed_67
Caption: Across both lines, the essential genes exploited by BETi were enriched for members of **3**  Supplementary Data 3
Genes (13): DIS3L, PRIM2, NPM3, FAM219A, KDM5B, C19orf25, ANKRD37, TIMM21, DPH2, EXO1, ZWINT, BCL2L2, FDFT1

Column: 41467_2019_10307_MOESM5_ESM.xlsx-D341andD425-Unnamed_68
Caption: Across both lines, the essential genes exploited by BETi were enriched for members of **3**  Supplementary Data 3
Genes (13): FABP5, DLGAP5, EZH2, NUP85, ANKRD45, DTL, C1GALT1C1, RFC2, FDPS, GSE1, BIVM, WDR83OS, TMEM245

Column: 41467_2019_10307_MOESM5_ESM.xlsx-D341andD425-Unnamed_69
Caption: Across both lines, the essential genes exploited by BETi were enriched for members of **3**  Supplementary Data 3
Genes (13): KIAA0586, BLZF1, FAM169A, NUSAP1, ANKRD53, CA12, SMIM12, EIF2AK3, ZSWIM9, RFC3, FAM111B, DNAJC7, FEN1

Column: 41467_2019_10307_MOESM5_ESM.xlsx-D341andD425-Unnamed_70
Caption: Across both lines, the essential genes exploited by BETi were enriched for members of **3**  Supplementary Data 3
Genes (13): SOWAHB, EPB41, MTCL2, BPGM, FNDC11, FGF7, CALD1, CFAP61, RFC4, DND1, FANCE, OIP5, FANCD2

Column: 41467_2019_10307_MOESM5_ESM.xlsx-D341andD425-Unnamed_71
Caption: Across both lines, the essential genes exploited by BETi were enriched for members of **3**  Supplementary Data 3
Genes (13): BRSK1, CALHM2, RFC5, CFAP298, FANCI, FMOD, PCNA, ANKS1B, DRG2, KIF5B, FANCG, ERCC4, WDCP

Column: 41467_2019_10307_MOESM5_ESM.xlsx-D341andD425-Unnamed_72
Caption: Across both lines, the essential genes exploited by BETi were enriched for members of **3**  Supplementary Data 3
Genes (13): C5orf34, FEN1, C5AR1, CALM1, POLE2, ANO3, FN3K, RPA1, DUSP11, EXD2, FBXO5, KPNB1, TSPOAP1

Column: 41467_2019_10307_MOESM5_ESM.xlsx-D341andD425-Unnamed_73
Caption: Across both lines, the essential genes exploited by BETi were enriched for members of **3**  Supplementary Data 3
Genes (13): FOLH1, PPIF, EXOSC1, KRAS, CAPN1, FOSB, SMIM15, ANO5, FEN1, RPA2, ECHS1, TRAPPC13, WBP1L

Column: 41467_2019_10307_MOESM5_ESM.xlsx-D341andD425-Unnamed_74
Caption: Across both lines, the essential genes exploited by BETi were enriched for members of **3**  Supplementary Data 3
Genes (13): RPA3, FADS3, PRC1, PLET1, EIF3C, FIGNL1, TMEM242, FOXM1, CAPRIN1, LARP1, FAM217A, FST, APCS

Column: 41467_2019_10307_MOESM5_ESM.xlsx-D341andD425-Unnamed_75
Caption: Across both lines, the essential genes exploited by BETi were enriched for members of **3**  Supplementary Data 3
Genes (13): APOA5, CAT, RUVBL1, CSTPP1, LARP7, ELAC1, FLNA, CEP85L, UBALD1, GCLC, FUS, PRG2, TRAPPC14

Column: 41467_2019_10307_MOESM5_ESM.xlsx-D341andD425-Unnamed_76
Caption: Across both lines, the essential genes exploited by BETi were enriched for members of **3**  Supplementary Data 3
Genes (13): DENND6B, FZD3, APOBR, RUVBL2, TCIM, ELMO3, LNP1, GINM1, CCDC3, RACGAP1, C11orf52, FOXM1, GINS2

Column: 41467_2019_10307_MOESM5_ESM.xlsx-D341andD425-Unnamed_77
Caption: Across both lines, the essential genes exploited by BETi were enriched for members of **3**  Supplementary Data 3
Genes (11): CCSER2, GK, CCDC69, ENO3, C11orf65, GALR1, RAD51AP1, TERF1, APOF, C8orf48, GINS2

Column: 41467_2019_10307_MOESM5_ESM.xlsx-D341andD425-Unnamed_78
Caption: Across both lines, the essential genes exploited by BETi were enriched for members of **3**  Supplementary Data 3
Genes (12): RFC3, AQP12A, IFTAP, TRIQK, CCND1, GPX3, CALU, MINDY1, TERF2, GLCCI1, EPPK1, GJB3

Column: 41467_2019_10307_MOESM5_ESM.xlsx-D341andD425-Unnamed_79
Caption: Across both lines, the essential genes exploited by BETi were enriched for members of **3**  Supplementary Data 3
Genes (12): GK2, H2AZ2, RFC4, GMNN, CD276, SACK1G, EVC, CAP1, TERF2IP, AQP8, FERRY3, IDNK

Column: 41467_2019_10307_MOESM5_ESM.xlsx-D341andD425-Unnamed_80
Caption: Across both lines, the essential genes exploited by BETi were enriched for members of **3**  Supplementary Data 3
Genes (13): F2R, RNASEH2A, TERT, CA3, ARID5A, HELLS, LRIF1, GNB4, DGLUCY, CASP2, H2AX, FEM1B, CD55

Column: 41467_2019_10307_MOESM5_ESM.xlsx-D341andD425-Unnamed_81
Caption: Across both lines, the essential genes exploited by BETi were enriched for members of **3**  Supplementary Data 3
Genes (13): HADH, RRM1, CALD1, TINF2, CASP8AP2, GPR65, FAM110A, FHOD1, CD58, LYAR, BMAL2, H2AC6, ARMH4

Column: 41467_2019_10307_MOESM5_ESM.xlsx-D341andD425-Unnamed_82
Caption: Across both lines, the essential genes exploited by BETi were enriched for members of **3**  Supplementary Data 3
Genes (13): RRM2, STRIP1, ARSH, CD9, CAV2, MLLT6, H2AC7, WRAP53, HDLBP, FLYWCH2, BMERB1, GPR84, CAMK1

Column: 41467_2019_10307_MOESM5_ESM.xlsx-D341andD425-Unnamed_83
Caption: Across both lines, the essential genes exploited by BETi were enriched for members of **3**  Supplementary Data 3
Genes (12): CAPN1, SAC3D1, MORF4L2, GREM1, CDC42EP2, FASTK, ARSJ, H2AC11, FMR1, CBS, HELLS, C16orf54

Column: 41467_2019_10307_MOESM5_ESM.xlsx-D341andD425-Unnamed_84
Caption: Across both lines, the essential genes exploited by BETi were enriched for members of **3**  Supplementary Data 3
Genes (12): SGF29, FKBP6, TMEM256, HIPK1, HASPIN, SLC7A5, H2AC12, MRPL19, FOXM1, CDC42EP4, CBLN3, ASB6

Column: 41467_2019_10307_MOESM5_ESM.xlsx-D341andD425-Unnamed_85
Caption: Across both lines, the essential genes exploited by BETi were enriched for members of **3**  Supplementary Data 3
Genes (12): CC2D2A, GZMA, MRPS18B, MCUB, FAM222B, SMC2, CDCP1, FUT8, FOXN4, ASCL1, HMGB3, H2AC17

Column: 41467_2019_10307_MOESM5_ESM.xlsx-D341andD425-Unnamed_86
Caption: Across both lines, the essential genes exploited by BETi were enriched for members of **3**  Supplementary Data 3
Genes (11): SNRNP25, FZD5, CDK15, TIMM21, CCDC127, ASGR2, GCAT, MRPS2, HNRNPL, VPS50, GZMH

Column: 41467_2019_10307_MOESM5_ESM.xlsx-D341andD425-Unnamed_87
Caption: Across both lines, the essential genes exploited by BETi were enriched for members of **3**  Supplementary Data 3
Genes (12): GFM2, HAS2, IL1RAP, MSL1, CCDC3, H2BC5, TK1, DRC4, ASPDH, CCDC141, CEBPB, WDR83OS

Column: 41467_2019_10307_MOESM5_ESM.xlsx-D341andD425-Unnamed_88
Caption: Across both lines, the essential genes exploited by BETi were enriched for members of **3**  Supplementary Data 3
Genes (12): GFPT2, GTF2I, CCNA1, ASPN, HBG2, MTPN, CEBPD, ZSWIM9, IPO5, TOP2A, CCDC28B, H2BC13

Column: 41467_2019_10307_MOESM5_ESM.xlsx-D341andD425-Unnamed_89
Caption: Across both lines, the essential genes exploited by BETi were enriched for members of **3**  Supplementary Data 3
Genes (12): HELLS, TRIP13, CCDC39, ASPRV1, CCPG1, NCOA3, GLI2, IREB2, STPG1, GTF3C1, H3C2, CELSR1
